Paper: PMC12474904
Source: Rummagene, which extracts columns of genes from supplementary tables. Genes are given as human symbols even where the study used another organism, and not in the table's order.

Column: 42003_2025_8752_MOESM4_ESM.xlsx-Table_S2-Unnamed_1
Genes (1645): FOXP2, PCDH9, FYN, PLCB4, DLGAP1, MAML3, PHLDB1, SIGLEC1, IMMP2L, RPS27, PLEKHG1, ASAP1, FOXO1, SAMD3, BGN, DPH6, RPL11, BRCA2, FAM20C, NEURL1B, TNNT2, CLEC2D, KIRREL3, UBC, CHST15, PLPP3, PRDM1, MACROH2A1, KANK1, ITGAX, FPR3, CADPS, GNA14, ZNF385D, TPM1, P2RX1, ARHGAP25, TPM4, PIK3AP1, PDGFC, LYN, PTPRK, IGFBP7, NLGN1, MELK, QKI, TNNI3, MYOM2, OXNAD1, VMP1, SP140, PRICKLE1, CMTM8, GREB1L, REV3L, SLFN5, CEBPD, RPLP2, FHL1, PTPRE, STX7, ASPH, DAAM2, CD226, ATP8A1, NDRG1, ANKRD1, DEPTOR, ARHGAP10, ID2, CAMKMT, CD96, STK39, CTSB, PTPRJ, INPP4B, MYH9, MEIS2, SPARC, STK17A, TC2N, CLMN, TPX2, CEP85L, COL4A3, FIGN, PPP2R5C, PRKG1, TOX, CD38, KCNK6, HMCN1, VSIR, NEK7, CYTIP, PAPPA, NOTCH4, PRRX1, ADGRL2, CCDC80, OSBPL3, JDP2, AAK1, SHANK3, UBE2E2, BMX, COL6A2, WWOX, MTSS1, IFI44L, MB, CD34, CFD, LTBP1, CCNH, TINAGL1, TGFBI, TBC1D14, SERPINE1, RYR3, HPCAL1, KIF20B, CTTNBP2, LTBP2, KSR1, FRMD4A, COL18A1, PDE7B, CADM3, EDIL3, CSF1R, VEGFA, NNMT, LGR4, RPS27A, NUDT4, SNED1, ANKRD44, ST8SIA1, C6, SPAG16, EXT1, RUBCNL, NAV1, CASK, ACSL1, UBB, LIMA1, RPS6KA3, MRC2, PTMA, GRB10, BCAS3, LAPTM5, CLEC12A, ZSWIM6, CHSY1, ANKRD50, RPS4X, FMOD, MYOCD, SOX5, LGALS1, EPB41L2, FMNL2, CSGALNACT1, TNFAIP8, CYFIP2, CERS6, RPL37A, TMTC2, EFEMP1, ARHGAP31, RTN1, DNAAF9, FUT8, LTBP4, RGS2, TRPS1, ABCC3, MZB1, ST18, COLEC12, MGP, PTPN14, RGS5, RPL19, CLU, OOEP, BIN2, SCFD2, TRAF3IP3, MYBL1, MME, CDH2, PLAGL1, MFAP5, BCL11A, SIPA1L2, CIT, RASA3, PDZD2, ACACB, PCDH7, PLEKHH2, DPT, GRK3, HNMT, HMGB1, FBLN1, ACOXL, MYBPC3, FBXO34, MEF2C, CDK15, ADAMTS6, LITAF, PIP4K2A, PPFIBP1, BATF, TMEM131L, HCK, RAB27B, L3MBTL4, SMAD1, MCOLN2, WWTR1, HLA-B, SGMS1, LIMCH1, CADPS2, PRKCE, KAZN, SYTL2, SLC22A23, DAPK1, SESN3, ARL15, ABCA8, CDH11, TUT7, CABLES1, LRP1, GNG2, SFMBT2, PLCE1, SNX10, SAMD4A, KLF6, PIEZO2, CMKLR1, RPS28, TANC1, CCDC141, ADGRE5, UAP1, ANO2, EMILIN2, FOXN3, EPB41L3, THSD7A, IFITM3, SMAP2, CPEB4, VOPP1, ANGPTL4, HDAC9, GPX3, NPPA, BLVRB, MAP3K5, ARRDC3, PZP, CP, PATJ, MEDAG, ITGB4, GRIK1, IL6ST, PKP4, KCNT2, SYK, EXOC6, PPARG, ALCAM, MMP2, NCEH1, CLNK, CDK14, MEGF9, CLMP, PLPP1, KLF2, PALD1, HDC, TEK, CD163L1, CNNM2, TRERF1, SLC38A1, NEXN, MANBA, ARHGAP18, KCNE1, PFN1, COMMD10, LEPR, NALF1, S100A11, LRP1B, CNOT6L, SNTB1, ACTB, AOAH, PCNX1, PCSK6, ITGB1, KCNAB2, NRCAM, PRKCQ, DAAM1, MYL7, RPGR, ARID5B, MSRB3, TLR2, MYO9B, NLRC3, SPIDR, OGN, GOLGA8B, THBS1, NAV3, TPD52, TMCC1, LRRC4C, LCP2, DOCK8, GPR34, FCHO2, ITM2B, TRIO, ENOX1, SEC14L1, PREX1, PAWR, NFKB1, RPL15, BUB1, VWF, ZNF710, POSTN, ARHGEF26, RPL41, FLT3, ADAMTSL3, IFI16, COL14A1, AP1B1, CKM, LY96, TFEC, INTS6, SPRY1, CD163, RUNX1T1, TNFRSF19, SHROOM4, LHFPL2, POLQ, RCSD1, TLE4, GMDS, SLC2A13, SLC20A1, PLA2G2A, SRPX, PRKD1, C1R, LCK, SMC4, PODN, CD69, COL6A1, NPPB, ITGAL, LRRFIP1, RASA2, TMEM156, RHEX, TRDN, CSF3R, TMEM108, ANKS1B, RUNX3, GOLGA4, SH3RF1, PLVAP, MCC, SULF2, FRY, ERG, SSH2, IL18, AKR1C1, MITF, APP, PRELID2, HECW2, SLIT2, NFKBIZ, NAV2, ARSB, WNT5B, FGF12, DNM3, KYNU, ENAH, PHLDB2, USP53, NHSL1, KCNQ1, BANK1, NRG1, CD44, RBM47, NPL, FABP4, ST8SIA4, PRLR, GPNMB, CCDC91, ANKS1A, CCDC88A, PREX2, KLHL29, PDE4B, CLEC7A, EDNRA, MAP4K4, PTPN22, PIK3CD, RHBDF2, GLUL, BCL11B, APBB1IP, GSN, IL18R1, TSC22D1, LSAMP, COL6A6, FNBP1, ATP8B4, CD2, COL6A3, SPECC1, TMX4, FBXL7, TMEM117, PTN, TTN, RAP1GAP2, SLC11A1, UGP2, DOCK2, CMSS1, DMD, KIAA0825, TMEM164, SQSTM1, ST6GALNAC3, TCF7L1, ABLIM1, SLC25A4, PPP1R16B, BCL2L11, BIRC3, LAMA4, EBF2, FBXW7, ARHGAP24, TAOK3, EXOC6B, SUPT3H, SLC22A3, SBF2, FGFR2, RREB1, GRK5, PCOLCE2, STMN1, PDE3A, TRPM3, DTL, EZH2, FTH1, MYL12A, NUGGC, PDCD4, ATP1A2, PID1, LMO3, RORA, PLXNC1, AQP1, HIVEP1, SYNPO2, GLCCI1, SNRK, LYVE1, CENPK, TET3, HLA-DPB1, PDE3B, OLFML2B, ARHGAP15, IL7R, ZFP36L1, FLNA, ASPM, SULF1, SRSF7, ALDH1L1, PI16, SRSF5, KLHL6, LIFR, PDLIM5, RCAN1, RAB31, CYTH1, NR3C1, SORBS2, HLA-DQA1, SLC16A10, KALRN, FMO2, EIF4G3, HPGD, PHACTR2, PLXNA4, PFKFB3, MCF2L, PRELP, PLOD2, OSMR, MFSD1, MKI67, PAG1, FILIP1L, CCND3, REL, TXNRD1, GCLC, NCOA3, PILRA, DACH1, MYOZ2, ADGRD1, DEPDC1B, TXNIP, SCML4, SLC9A9, ZCCHC7, CBLB, STARD13, XAF1, SESN1, DOCK5, VPS13C, CMYA5, SYNE1, RASGRP1, PECAM1, TPM2, SLC4A4, LCP1, GOLGA8A, CENPF, MAP1B, GARRE1, PPP1R12B, MNDA, NHS, BTBD9, IRS2, RASGRF2, SLA, RIN2, DTNB, NTRK2, P2RY14, BMPER, SNX29, CCSER1, CDH5, SCN7A, MAFB, SLC43A2, AP2A2, SDK1, KCNAB1, RAPGEF4, TXNDC11, CEP128, HES4, ARHGAP6, MSI2, PTK2B, TACC1, RASSF2, TENT5A, ITPR1, CD6, JADE1, RAP2B, MS4A4A, SNCAIP, GTSE1, AKAP6, PPM1L, FBXO32, RPS18, STAB1, PLCG2, NUAK1, IL2RA, JAK2, NCOA7, ATOSA, CRYBG3, NEDD9, BICC1, ITSN1, GRB2, CRIM1, ENPP2, ZNF704, DTNA, DOCK11, CLIC4, BOC, NCAPG, ENTPD1, MEI1, LDLRAD3, SEMA5A, C3, PDGFRA, MAPK4, BTG1, ANTXR1, FAM111B, RPL30, ARHGEF3, PDZRN3, ADIRF, TGFBR2, TG, SIPA1L1, ATP2B1, MYH7, CDC14A, PDE5A, ISG20, DUSP16, PARD3, SH3BP5, FNBP1L, SERINC5, CALD1, LYST, MID1, MCTP2, PTPRM, ANLN, FHIP1A, ADK, FRMD4B, TBXAS1, RIPOR2, PCSK5, PARP14, PLN, ANXA1, CSF2RA, KAT2B, DYNC2H1, FRAS1, HSPG2, SP100, ZNF366, CBFA2T3, PRKCB, AMPD3, ST6GAL1, ANXA3, ABCA9, COL3A1, TUBA1B, THSD4, F13A1, BMP2K, CRISPLD1, RAPGEF1, SPARCL1, PGM5, DCBLD2, SRGN, ID1, CDH19, TBC1D22A, PLEKHA5, BMPR1B, DGKG, BACH2, ANGPT2, FLVCR2, TEAD1, RNF130, STAT4, ATP8B1, MTUS1, IL4R, ITPKB, XKR6, TECRL, PLCB1, RND3, GPR155, FBLN5, YBX3, IGF1R, LDB2, TCF7L2, ZNF521, PRR16, RNF144B, NRXN3, HMGB2, SRPX2, NABP1, RDX, RFTN1, KNL1, MAF, DPYSL3, ITGA9, COTL1, LGMN, TUBA1A, NRP2, SERF2, SEMA6A, SMYD3, JAM2, TNFAIP2, FGD4, RGS18, KIF13B, PLCXD3, EPS8, DSTN, PRKAG2, TIAM1, CTSS, CAB39L, TRIM14, ATP5F1E, PBX3, MYH10, FAR2, MGAT1, ACTN1, SEL1L3, MATN2, TXK, SPTBN1, ARHGEF10L, SELENOP, SH3PXD2B, SGCD, STOX2, SLC38A6, HELLS, SLC19A3, RPL35, FOS, ETV6, EMB, CPQ, TGM2, GXYLT2, COL1A2, CD55, NXN, PLCL1, UST, RPL21, MAP3K1, FHIT, TNIK, ROCK1, CREB5, F3, SCD5, SKAP2, APCDD1, SDC2, PDE7A, TGFBR3, GUCY1A1, CARD11, EMCN, GALNT18, SEMA4D, SNX6, RNF43, ROBO1, SPTLC2, ACTN2, DENND1A, ZSWIM5, CR1, DLC1, DOCK4, MERTK, SLC1A3, LY86, APBB2, CNTRL, MYOM1, ROR2, TNNC1, LPL, SKIL, GAPDH, EMP1, EPAS1, PLTP, SLC7A2, NTM, ID3, PALLD, WDFY2, RPL18, CRYAB, RASAL2, FGD2, HSP90B1, MSR1, RPL36, SLC2A9, PTK2, DKK3, ZDHHC14, CDH23, SGK1, MT2A, INPP5D, HSPB1, RPS8, MVB12B, LMO4, ATM, EGR1, SLC39A11, CST3, ARHGAP21, VCAN, ADGRE2, ARHGAP29, MBP, CTSC, SORBS1, MGLL, JUND, ZNF804A, THRB, ACVR1C, ZBTB7C, PLD1, TPT1, CXCL12, BUB1B, DLG2, KIAA1217, RFC3, STK17B, RHOH, BMPR2, MAPK10, GSAP, ELMO1, CAMK2D, NPR3, FNIP2, ANTXR2, TANC2, EEF1A1, COL1A1, SLC25A37, RPL23A, GNG7, GRAMD1B, RAPH1, PCDH17, HSPB7, TPRG1, ETS1, CELF2, ADH1B, RAI14, MYOF, RASSF3, CHST11, CPA3, IGFBP4, SSBP2, ITLN1, NCKAP1L, DDR2, PRKCA, NREP, SPI1, PSTPIP2, VCL, TAGLN2, JUNB, NUP210, PHTF2, CAMK4, FNDC3A, MDM2, CARMIL1, MDFIC, HLA-DRB1, EGFR, COL8A1, FLRT2, PTPN13, MYH6, MYLK, CYYR1, STXBP6, ADAMTS2, HIF1A, SRGAP2, KLHL13, DISC1, COL4A2, MAGI2, GALNT1, NUSAP1, FBLN2, MCAM, IFNGR2, EBF1, EVL, TMEM163, ZFHX3, DMXL2, TIMP2, NTRK3, FTL, MAP2K6, NHSL2, IL1R1, SUGCT, LDLRAD4, BLNK, DCLK1, FILIP1, PRKN, SLC4A8, SLCO3A1, BNC2, CEP112, ITGA2, NRP1, FCRL5, CACNA2D1, GGT5, CREB3L2, ZBTB16, RPL28, SMAD6, ADAM19, TPK1, AKAP12, MS4A6A, TSHZ2, VSIG4, DGKI, ACTA2, DUSP1, IRAG2, NHERF2, SH3RF3, ERN1, IQGAP2, RARRES1, PPM1H, IL1RAPL1, CDH13, HERC1, LEF1, OGFRL1, SNTG2, GPAM, LDB3, LAMA2, FAM20A, HRH2, PRKAR2B, MAN2A1, ACKR3, ZEB2, PKP2, ITK, RALGAPA2, TAGLN, ADAMTSL1, USP15, SAMHD1, ACSM3, JARID2, KCNQ5, PAPSS2, HIP1, FOXN2, COL5A2, ENG, ADA2, RPL9, KLRD1, F8, KCNMA1, MAP3K8, S100A4, KCTD16, ANKH, ADAMTS19, GPC6, LHFPL6, SH3D19, DYSF, PLAC9, RPS13, SWAP70, CENPP, FBXL13, SERPINE2, PITPNC1, CCL2, ABCA1, SLC8A1, PXDNL, SLC22A15, RSPO2, GAB2, MYO1E, SKAP1, FRMD5, TSC22D3, NOSTRIN, EAF2, ADAM28, ESAM, DAB2, ANKRD28, SVEP1, SGIP1, GPHN, SLIT3, MAMDC2, FSTL1, RPS6KA2, DGKH, FLNB, CYRIA, RNF19A, ACSL4, COL4A1, TBC1D1, IFI44, ABHD3, PDLIM3, ZBTB38, TTC39C, STK38L, SORL1, ATXN1, RPL32, MYO1D, ADD3, CIITA, CRADD, TESPA1, IL16, ATG7, ATP1B3, SPATA6, A2M, CNKSR3, RGL1, SH2D3C, SLC18B1, OTULINL, MCTP1, BCL2, TNXB, HLA-DRA, LMNA, CCDC102B, SMCHD1, RNF152, CLSPN, KLF7, C1orf21, PIK3R6, RAPGEF5, RBPMS, ASAH1, CUX1, IFI27, TMTC1, DIP2B, ITGAM, UBASH3B, SIPA1L3, HCLS1, S100A10, PDGFRB, CALM1, CHSY3, KLHL5, ATP2A3, SLC8A3, IL10RA, GHR, RAB20, SLC24A3, ITGA6, ANK2, SLC16A7, HLA-E, ITGA1, PIK3C2B, RNF24, PICALM, RPS15, PACS1, ZNF438, CAMK1D, SDCBP, SAMD9L, JAG1, BACH1, CFAP54, TSPAN18, PLCL2, ZBTB46, HSH2D, ATP2A2, MOB3B, RPS23, PCOLCE, CPVL, ANGPT1, HERPUD1, ST8SIA6, PRKCH, RPL37, PPM1K, SRGAP2B, TMEM132C, PTPRB, FAM117B, ABLIM3, PTPRD, ARHGAP26, SRGAP1, RPS24, ZEB1, SASH1, KIF14, ITGAV, SPSB1, P2RY8, ADAM12, SCMH1, RPS6KA5, SAMSN1, GAB1, NLRC5, PDGFD, PODXL, GUCY1A2, PSAP, FBN1, GNAQ, GK, SRP14, ESR1, ADAMTS9, RPL10, MPPED2, EPB41, SLAMF6, SAMD12, MYL9, MRC1, UNC5C, SPRED1, SLC38A2, SLC41A2, HIVEP2, PSMA1, DNAJC1, LRCH1, KIF18A, RUNX1, KIF26B, FCHSD2, VAV1, PTPRG, CPM, NAALADL2, PTGER3, WIPF1, LAIR1, DAPP1, NAIP, PPP2R2B, SLC38A11, COL4A4, FGF13, COX6A2, CRYBG1, MGST1, TRPM2, AEBP1, LMNB1, IRF8, PARP8, CD74, PHACTR1, DES, IPCEF1, RHOJ, FAM13A, FAM107B, CD93, RASSF8, ELN, H2AZ1, SLC6A6, GOLGB1, POU2AF1, FMN1, ABCA6, HRH1, TTC28, MAN1A1, EML4, FREM1, ME1, FLT1, AFF3, XBP1, IKZF3, SYTL3, HPGDS, ARHGAP30, PAM, NAMPT, SOX4, IL33, HYCC1, AGFG1, MAGI1, MAOB, NFATC2, RGS6, SLC40A1, CDK6, KLHL4, RPL39, C1QB, CFH, PDE1C, UQCRB, PTPRC, ATAD2, TUBB4B, TSPAN14, EZR, NFIB, CASP8, APOLD1, CD9, HAVCR2, FGD3, KCTD12, PSD3, ATF7IP2, ESR2, NETO2, SYNE2, GJC1, PRICKLE2, GRAP2, CYRIB, JAZF1, KLF12, MGAT5, PPP3CA, HIPK2, PDE10A, DUSP6, ACTA1, JUN, AKNA, ANXA2, ASAP2, DENND5B, OSBPL10, BRIP1, ADAP2, AHI1, ITGB8, PTEN, COBLL1, IQSEC1, NTN4, HLA-DPA1, MYO5A, LRRC17, DENND3, LMOD2, MMP16, MYRIP, KIAA1549L, NFASC, CRISPLD2, RBMS3, DIAPH3, WDFY3, LAMC1, RNF213, PARVG, IGFBP5, MGAT4A, ITGA4, NEGR1, PCED1B, FLI1, GFPT2, CMIP, TM4SF1, EPHA4, TNFRSF1B, RNF149, THBS2, MYL4, TENM4, COL5A1, STOM, ASPN, LPAR1, MAN1C1, FAT4, EFNB2, ELK3, LUM, GRIP1, FOXO3, TOP2A, FGF14, ARMC9, ADGRL4, LMCD1, PLXNA2, CEMIP2, ARRB1, HGF, ECE1, S100A6, GAS2L3, HLA-A, THEMIS, ARRB2, MYO10, AKT3, EBF3, PDLIM1, DHFR, ADGRL3, FYB1, PIK3R1, TMC8, WARS1, SH3KBP1, RALGPS2, PMP22, TFPI, PYHIN1, DLGAP5, TPCN1, BASP1, RCAN2, QTMAN, NFE2L2, LAMB1, VAV3, PBX1, SLC4A7, CD81, SOX6, RAB11FIP1, CD84, EPSTI1, PDK4, AGAP1, LRRK2, MLLT3, ZFPM2, ELL2, RPS11, IL6R, CACNA1C, ERRFI1, SMOC2, PELI2, TNFRSF21, GSE1, PDE1A, LARGE1, FUS, CTSL, MYH11, ETS2, CEP170, MT-ND4L, DOCK10, SERPINF1, CDC42SE2, STK10, LRBA, PDK1, GPRIN3, PTCHD4, INSR, STK4, NCAM2, JAK3, ZDHHC20, ABCA10, C1S, GAS7, ALOX5, KIF18B, TOP6BL, SFRP1, ABR, BCAT1, TSPAN5, C7, RPL27A, PRUNE2, SLC7A8, CREM, SEMA3A, PEAK1, PIR, RPL13, RAD51B, SUMF1, GFOD1, ABCC4, SETBP1, CD247, TCAP, APBA2, CCDC88C, ABI3BP, DDX60L, RPL34, LRIG1, RNF125, CD86, RIN3, PLA2G5, CNTNAP3B, RNF13, MECOM, ST3GAL1, EVA1C, RBPJ, ADGRF5, DOCK9, PRSS23, MCU, IRAG1, FCGR2B, HIF3A, CCNL1, PARD3B, NR3C2, ACER3, HLA-C, EGFL7, TMEM150C, ZFYVE28, BMP6, PALMD, MS4A2, SLFN12L, LIMS2, PLK2, ZNF831, KIT, PDE4D, MFGE8, CAV1, EPB41L4A, GATA4, HSP90AA1, WDFY4, RYR2, DCN, XYLT1, RASGEF1B, TBL1X, ATP13A3, ROR1, HIVEP3, SLC26A3, SCLT1, LPAR6, SERPING1, WWP1, COL12A1, CYBA, PTGIS, SIDT1, IGF1, HEG1, NEBL, ZFP36L2, ACTC1, GULP1, G0S2, LMOD1, ZFAND5, GPR137B, FCGRT, TBC1D16, HMOX1, CALCRL, COL15A1, ARHGAP22, ANKRD36C, GCNT1, SMAD3, PLEK, RAP1GDS1, CSRP3, AQP7, PIP5K1B, CENPE, CAVIN2, TPST1, RASSF4, RUNX2, PHIP, PDE4DIP, TENT5C, SLC23A2, SMOC1, SH3BGRL, PLEKHA7, ABTB2, PELI1, RASGRP3, SLC12A2, LRMDA, ARAP2, CD36, ATP10A, GLIS3, TIMP1, PIK3R5, NOTCH3, ZC3HAV1, MTHFD1L, DIAPH2, PLSCR4, MICAL2, AUTS2, HLA-DMB, FGD5, POU2F2, H3-3B, TNS3, ANK3, BICD1, NCK2, IL7, CGNL1, JAML, ABHD12, IRAK3, NCALD, RPLP1, SPOCK1, PCNX2, AFAP1L1, DDAH1, BACE2, SLCO2A1, MAST4, RPS14, MYO1F, SLCO2B1, SVIL, UACA, CLSTN2, SLCO1C1, CDC25C, ABCC9, ARHGEF28, TMEM51, MS4A4E, EIF1, FCGR2A, RGS13, TBX2, COL21A1, MXRA5, CD53, TIMP3, IKZF1, PRCP

Column: 42003_2025_8752_MOESM4_ESM.xlsx-Table_S4-Unnamed_1
Genes (799): PTPN14, ARID5B, UBE2E2, HLA-A, ITPR2, TGM2, RNF144B, PODXL, FBN1, CCDC3, AKAP13, CST3, SFMBT2, DLC1, JAM2, RBPMS, FRMD4A, COL4A2, NRP1, CEMIP2, CALD1, ADAMTS9, ANKS1A, ATP2B1, MTSS1, FUT8, FOXP1, UGP2, ACTB, EPHB1, ARHGAP18, VCAN, VGLL4, CD36, KDR, ITPR1, SYNM, PCDH7, MDM2, EXOC6, MYH6, ITLN1, PREX2, TCF7L1, CACNA2D1, MCF2L, NRP2, SYN3, ZEB1, RPS24, UTRN, RPS6, HIVEP3, RORA, HSPG2, MAN1A1, PKP4, GRB10, ELK3, DOCK6, NFAT5, RPS3, TSHZ2, MT2A, FLRT2, NPAS2, ANO2, IL15, DYSF, COBLL1, F8, COLEC12, PIEZO2, CC2D2B, ABLIM1, FYN, FGF13, SAT1, FRMD6, ADAMTSL1, TUBA1A, SLC12A2, RALGAPA1, ID3, PPP3CA, GPM6A, CNTNAP3B, ADGRF5, MMP16, FILIP1L, RFX3, DHFR, CHSY1, ADAMTS6, ATP8B1, EXT1, LAMC1, LINGO1, MAN1C1, PPM1H, FLT1, ARHGEF3, RPS14, IER2, TPM4, MYO10, ST6GALNAC3, CGNL1, UNC5B, BACE2, GULP1, PARD6G, TLL1, NR3C2, PTPRJ, IGFBP5, CREB5, CDH11, BTBD9, FOXP2, OSBPL3, PDE4D, SERPINE1, PLCB1, FN1, SHANK3, KLHL4, ENG, GRAPL, ABCC4, ERC1, NID1, CHSY3, HYCC1, MTHFD1L, PITPNC1, PTPRG, STRBP, SNTG2, SRGAP1, RUNX1T1, SNCAIP, EEA1, PDE7B, NCOA3, FHIT, COL23A1, ADGRL4, EPHA4, TIMP3, JAZF1, MB, PKHD1L1, ADD3, FTL, KCNN3, SNED1, ADGRG6, CSGALNACT1, CNKSR3, HSP90AA1, CEBPD, APBB2, PRAG1, CHST11, LRCH1, DNM3, RASGRP3, MMRN1, MRC1, MAP2, IGFBP4, FABP4, CELF2, PDE4B, RPL5, TSC22D1, RANBP17, ATP8A1, SRP14, TPT1, MEIS2, PRKN, RAPGEF1, HIPK2, EPS8, CRACDL, PPARG, ZDHHC14, PBX3, DOCK5, POSTN, SH3PXD2B, ATP1B3, HMCN1, GALNT18, NHERF2, SAMD4A, KLF6, CMSS1, CDC14B, EDN1, LRRC1, PCDH17, PLCXD3, FCHSD2, STON2, PLCG2, MGAT5, TTC28, CACNA1C, EEPD1, MYRIP, UGCG, FTH1, RPS6KA5, ANKRD44, PDK4, PDE1A, MGLL, CBLB, ADAM19, PREX1, DENND3, NOTCH4, RPS27A, ABLIM2, STK38L, MT-ND4L, ADIPOR2, CRADD, H3-3B, SRGAP3, SYT1, LAMA4, TANC1, VWF, AKT3, COMMD10, PPP1R16B, MAF, DACH1, LDB2, SHROOM4, THSD4, IL7, ITGB1, STEAP1B, PTPRM, CMTM8, RPL3, DISC1, TLE4, PCSK6, CCSER1, MATN2, SAMD12, AKAP12, SLC9A9, VEGFC, NPPA, PPP1R9A, DLGAP2, PLCB4, NUAK1, GBE1, CPXM2, GAB2, RAD51B, AP2A2, TEK, CCND1, BNC2, BACH1, NXN, RPL13, SMAD1, RBMS3, SLC26A3, IL1R1, DYNC1I1, ELMO1, SLC38A2, ABCG1, PPM1L, OXR1, AFDN, CRYAB, MYO1D, LPAR6, SYNJ2, MAST4, NRG3, ANGPT2, ARHGAP26, NDRG1, RPS23, RPS18, DNAH14, ARL15, BMP2K, INPP4B, SH3RF1, NOSTRIN, CACHD1, FOXO1, LMBR1, GNAQ, ST6GAL1, NOX4, ADAMTS12, RABGAP1L, LIMS1, CDH13, SUMF1, PTPRK, MAML3, EMCN, PTMA, RPL41, RCSD1, ARHGAP29, SSBP2, CAMK1D, CAVIN2, DAPK1, LYST, CCDC88A, CADPS2, EPB41L2, MYL7, TSPAN5, IFITM3, FOXN3, LAMB1, RHOJ, HEG1, GNA14, STK32B, ARHGEF28, TMEM117, RPL39, EMP1, TMTC2, RIN2, DPH6, RERE, TRMT9B, SV2B, CTBP2, ANKS1B, GAB1, PALMD, LYVE1, HERC2, RPL8, DPYSL3, COL5A2, RPS15, DUSP6, PPFIBP1, KLHL29, MYH9, C1orf21, ELN, ACTC1, CYYR1, ID1, DIAPH2, ZEB2, COL4A1, RAI14, RPS15A, FOXO3, SMAD3, MYO1B, UACA, ROBO1, PCED1B, HRH1, RAPH1, IL33, TCF7L2, AGAP1, EGLN1, CTNNB1, ENTPD1, PLCE1, RPL34, DOCK8, PATJ, RBPJ, PDZD2, MCC, COL1A2, PLXDC2, SNRK, EGFR, ADGRL2, MAML2, CATSPERB, ARHGAP24, PLD1, BMPR2, TGFBR3, PLA2G2A, FRMD4B, NAV2, MYH7, HIF1A, MYO1E, HYAL2, ATP13A3, ATXN1, NCOA7, DOCK4, RPS8, CFAP54, GCNT2, CTSL, L3MBTL4, PTCHD4, PDCD4, CRIM1, PELI1, IGFBP7, GRIN2B, DST, FAT4, RPL30, THBD, TBX1, CCL21, PDLIM3, EYS, FABP5, ITGA6, PXDN, TANC2, PLXNA4, SIK2, JUND, GNG11, NR5A2, MAP1B, TRIM5, ANXA3, GAS7, TRPS1, RDX, FNDC3B, SLC22A23, KANK1, COX4I1, SPSB1, CNTNAP3, GMDS, TMSB10, LMCD1, RPLP1, RAPGEF4, PLXNA2, HECW2, PGM5, SEMA3A, MGAT4A, CLU, HIVEP1, NTN1, MAGI2, JAG1, WNT2B, RAMP3, MAP4K4, ITGAV, ATP1A1, SEMA6A, PHACTR1, RPL10, RPL37, PALD1, SIPA1L2, CCDC102B, RPL18, PRSS23, PDLIM1, S100A6, TMTC1, ADAMTSL3, RFTN1, SMOC1, CARMIL1, MYL4, RYR2, RPS27, RASGEF1B, NR2F1, KCNT2, ACYP2, CAMKMT, TC2N, ABLIM3, ACACB, COL18A1, PCSK5, ANKH, ZNF385D, RPL19, CTTNBP2, EBF3, RNASE1, AGBL4, ERG, CCND3, PRKCH, SLC4A7, LEPR, COL8A1, RPL11, S100A10, ANKRD1, DPYD, MAGI1, NAV3, PLPP3, EPB41L3, PBX1, PDLIM5, CDK6, MEF2C, PDE10A, TUSC3, RAPGEF5, EIF1, EFEMP1, ETS1, STOX2, DENND2A, PAPSS2, PLSCR4, PTPRE, EPAS1, THSD7A, BMX, SPARC, KCNIP1, ELL2, CHST15, COL4A5, ZBTB16, CALCRL, GHR, PLCL1, MECOM, ATP5F1E, PEAK1, WARS1, SGIP1, HIP1, ITGA9, ASAP1, HSPB1, TPM1, TGFBR2, STARD13, TNXB, MCU, NCALD, RPS19, APP, IMMP2L, SLCO2A1, DGKH, ARHGAP5, SMYD3, SH3BP5, PIK3C2B, SEMA3D, LPP, PTX3, RNF152, ANKUB1, MGMT, LDLRAD4, PPP1R13B, BMPER, LRMDA, OSMR, SVIL, NAV1, FMNL2, FKBP5, NALF1, SORBS2, FBXO34, TSC22D3, ZFPM2, MLLT3, KALRN, NREP, ST8SIA6, JMJD1C, DPP4, MBNL1, CPEB2, LIMCH1, HERC1, TPK1, SH3RF3, DLG2, STAB2, PIK3R1, NAALADL2, SLC38A1, PARD3B, TTN, PRKG1, DEPTOR, IVNS1ABP, PROX1, AUTS2, ETS2, SLC8A1, MPP7, P3H2, SOX5, VAV3, CCDC85A, NPAS3, SPC25, GSE1, MED13L, NEDD9, RALA, IGF1R, MEF2A, FILIP1, NFIA, PELI2, NEURL1B, SNCA, PECAM1, EFNB2, RPS12, ETV6, SESN3, LHFPL6, TMCC3, COL3A1, TNFRSF11A, BCAS3, UBC, APOLD1, GALNT15, NAMPT, ATOSA, CCDC91, LTBP1, REV3L, SORBS1, IFI27, SASH1, MAP4, FOS, ZNF608, CAMK2D, PRELID2, EPB41L4A, DOCK9, PLVAP, GLIS3, LMNA, STK33, RAPGEF2, RNF125, PLEKHA7, TNNI3, LDLRAD3, CLDN5, INSR, YBX3, CD81, RPGR, FAM241A, RASAL2, KLF12, REEP1, SETBP1, KIAA1217, TACC1, RASSF8, SULF1, ITSN1, NHSL1, PRKAG2, TBCD, GALNT1, TNS3, GFOD1, CCNY, IL6ST, RPS28, ADIRF, ZSWIM6, PDE3A, FNBP1L, TFPI, LAMA3, PARD3, NR2F2, HLA-B, EFNA5, MACF1, PRKD1, BMP6, RASGRF2, GRK5, FBXL7, DCLK1, RNF144A, PALM, IGF1, ABI3BP, WDFY2, ZNF704, RPS4X, SMAD6, RPL32, PDGFC, SOX13, PCLO, SCN9A, LTBP4, PDZRN3, CCDC80, DAAM1, CDK14, ATP11A, DDIT4, SLCO2B1, MTUS1, PRKCA, MET, SGCE, CLIC4, TCAP, STXBP6, HSPA8, WWTR1, DDAH1, NUDT4, EBF1, PLEKHA5, RPS3A, RALGAPA2, SDK1, SIPA1L1, NR6A1, ZNF521, CABLES1, FRYL, OSBPL10, EHD4, XKR6, BACH2, CFH, ZBTB46, EVA1C, FLNB, RAMP2, SEC14L1, LNX1, TNNT2, PSD3, KIAA0825, CALM1, ST3GAL6, FGD4, MICAL2, FRY, WWOX, ITGA1, KIF26B, PLEKHG1, CD55, RELN, PICALM, EPSTI1, RPS6KA2, CD9, FLI1, FAM107B, BCOR, FAR2, SOX4, MAGI3, SUPT3H, MCTP1, PLPP1
